Gene lists read by software from the paper's tables and supplementary files (Rummagene). Names were converted to human gene symbols, whatever the organism studied; row order is not kept.

Genes (26): ZNF579, CIC, RXRB, ATF6B, AFF1, ZNF133, GLI4, MTA1, ZNF444, PURA, MAZ, ZNF276, WIZ, AKNA, FIZ1, MTA2, ZNF335, CARHSP1, SLC2A4RG, ZNF692, ZNF76, ZNF414, ZNF282, SNAPC4, USF2, TSC22D4
Column: Table_8.xlsx-black-Unnamed_1; Table_8.xlsx-black-Unnamed_2
Caption: Click here for additional data file

Genes (110): ZNF432, KLF3, ZNF800, ZNF571, REL, ERF, ELF2, ZNF473, NFYA, NFKB1, EGR4, ETS2, SFPQ, EGR3, ZNF10, RELB, ZNF597, JUND, ZNF460, ZNF184, TSC22D3, ZNF165, PRDM2, ZBTB20, NR1H2, IRF4, ZNF26, AHCTF1, ZNF350, ETV3, ATF3, CSRNP1, ARID5B, ZNF23, FOSL1, ZNF791, FOSB, ZNF736, MXD1, IRF1, THAP2, MAFK, BCL6, IKZF5, ZBTB43, FOSL2, MAFG, BCLAF1, ZKSCAN8, SNAI1, MEF2D, YBX3, ZNF622, ZNF267, DDIT3, ZNF891, PRDM1, ZFP36L2, NKX3-1, ZBTB5, HSF5, ATF4, KLF2, TGIF1, POU3F1, BHLHE40, RLF, ZNF394, GZF1, MAFF, HES1, ZNF570, ZNF124, HIVEP1, RORA, ZNF805, SP3, SMAD7, ZNF44, CLOCK, DMTF1, LITAF, ZNF831, KLF10, ZBTB10, THAP9, HIF1A, FOXO4, ZNF326, ADNP2, ZBTB2, BMAL1, NR4A1, ZBTB21, KLF9, ZNF644, ZBTB1, NR4A2, NR1D2, ZNF280C, HBP1, ZNF700, RUNX2, ZNF14, BBX, OSR2, ID3, NR4A3, ELK4, KLF5
Column: Table_8.xlsx-blue-Unnamed_1; Table_8.xlsx-blue-Unnamed_2
Caption: Click here for additional data file

Genes (5): MIS18BP1, CREBL2, ZNF438, TFEC, MBD2
Column: Table_8.xlsx-brown-Unnamed_1; Table_8.xlsx-brown-Unnamed_2
Caption: Click here for additional data file

Genes (8): ZNF337, ZBTB4, NFRKB, ZNF783, ZNF142, PATZ1, ZNF74, ZNF500
Column: Table_8.xlsx-darkred-Unnamed_1; Table_8.xlsx-darkred-Unnamed_2
Caption: Click here for additional data file

Genes (42): THAP3, ZNF550, ZNF234, ZKSCAN4, ZNF45, ZNF780B, ZNF543, ZNF260, ZNF835, ZNF568, ZNF416, ZNF764, ZNF583, HINFP, ZNF816, ZNF30, ZNF211, ZNF2, ZNF671, ZNF620, ZNF526, ZNF623, ZNF75A, ZNF530, ZNF470, ZNF226, ZIK1, ZNF445, ZNF230, ZNF696, MYC, ZNF28, ZNF766, ZNF420, ZNF613, ZNF616, ZNF691, ZNF740, ZNF501, ZBTB42, ZNF561, ZNF786
Column: Table_8.xlsx-greenyellow-Unnamed_1; Table_8.xlsx-greenyellow-Unnamed_2
Caption: Click here for additional data file

Genes (8): PAX5, NFATC1, AFF3, TCF3, E2F5, SPIB, ZNF860, TCF4
Column: Table_8.xlsx-grey60-Unnamed_1; Table_8.xlsx-grey60-Unnamed_2
Caption: Click here for additional data file

Genes (8): NFIL3, TFDP1, IRF8, ID1, YBX1, PURB, PLEK, AHR
Column: Table_8.xlsx-lightgreen-Unnamed_1; Table_8.xlsx-lightgreen-Unnamed_2
Caption: Click here for additional data file

Genes (5): DNAJC1, ZBTB38, MSC, ZNF683, GFI1
Column: Table_8.xlsx-midnightblue-Unnamed_1; Table_8.xlsx-midnightblue-Unnamed_2
Caption: Click here for additional data file

Genes (16): CREBRF, LRRFIP2, CEBPZ, DNAJC2, HDX, NR2C1, ARID4B, MYEF2, SOX6, GPBP1, ZNF654, GCFC2, PIAS2, MIER1, SUB1, ZNF639
Column: Table_8.xlsx-pink-Unnamed_1; Table_8.xlsx-pink-Unnamed_2
Caption: Click here for additional data file

Genes (11): ZNF487, FOXN2, BLZF1, ZBTB26, ZNF24, MYSM1, CREB1, ZNF100, BACH1, ZNF25, ZFP91
Column: Table_8.xlsx-purple-Unnamed_1; Table_8.xlsx-purple-Unnamed_2
Caption: Click here for additional data file

Genes (48): MIER3, WDHD1, ZNF426, ZNF442, ZXDB, ZNF33A, ZNF275, ZNF440, ZNF525, CARF, ZNF441, ZNF776, NKRF, ZNF670, ZNF681, ZNF367, ZNF701, THAP6, ZNF3, ZNFX1, ZNF292, ZNF780A, ZEB1, ZNF182, SMAD4, ZNF200, ZBTB11, ZNF841, ADNP, ZNF569, ZNF540, ZNF439, ZNF507, ZBED5, ZNF37A, CREBZF, PRDM10, MGA, ZNF224, ARID2, ZNF461, ZNF518A, SP4, ZNF354C, ZNF397, ZNF532, HSF2, ZBTB41
Column: Table_8.xlsx-red-Unnamed_1; Table_8.xlsx-red-Unnamed_2
Caption: Click here for additional data file

Genes (48): ZNF48, ZNF366, TFAP4, ZNF71, ZNF524, ZBTB45, HHEX, MYCL, ZNF425, BATF2, THAP11, NFIA, ASCL2, ZNF775, DBP, ZNF449, ZNF629, ZNF174, TFEB, ZNF319, IRF5, SNAI3, ZNF581, IRF2, ZNF408, ZBTB22, ZFP69, MXD3, TSHZ3, ZSCAN21, PPARA, TP53, ZBTB7B, THAP8, ZNF34, REPIN1, LYL1, STAT2, ZNF787, NFE2, ZNF384, ZSCAN5A, ZNF213, ZNF837, ZNF333, CEBPA, ZNF16, ZNF778
Column: Table_8.xlsx-turquoise-Unnamed_1
Caption: Click here for additional data file

Genes (49): ZNF213, ZBTB45, ZBTB22, LYL1, ZNF449, TFAP4, TFEB, STAT2, ZBTB7B, ZNF71, ZNF408, ZNF581, MYCL, PPARA, ZNF48, NFIA, REPIN1, BATF2, DBP, ZNF34, ZNF775, ZFP69, ZSCAN5A, NFE2, ZNF319, ZSCAN21, HHEX, TSHZ3, ZNF16, ZNF333, ZNF837, ZNF629, ZNF787, HOMEZ, ZNF384, ZNF524, MXD3, ZNF174, ASCL2, ZNF778, IRF2, TP53, ZNF425, SNAI3, ZNF366, CEBPA, THAP8, IRF5, THAP11
Column: Table_8.xlsx-turquoise-Unnamed_2
Caption: Click here for additional data file

Genes (33): MTA3, FOXO1, GMEB2, ZNF287, BACH2, ZNF549, ZNF827, ZSCAN18, IKZF2, ETS1, SATB1, EBF1, ZNF609, NFKB2, ZNF496, MZF1, ZNF708, ZNF573, ZNF239, ZNF563, PLAG1, NR2C2, NPAS2, TCF7, ZNF280B, ZNF485, ZNF253, ZNF33B, ZNF773, ZNF141, ZNF324, HIVEP2, LEF1
Column: Table_8.xlsx-yellow-Unnamed_1; Table_8.xlsx-yellow-Unnamed_2
Caption: Click here for additional data file

Genes (232): SLC25A23, JMJD7-PLA2G4B, CIC, IKBKE, SBF1, ZSWIM8, INO80E, JMJD4, MTA1, EHMT2, SPPL2B, DNAAF5, RAD52, ELMO3, SH3GLB2, TAF1C, ABCC1, LIMD2, PHF12, SF3A2, ZDHHC8, RELL2, FASN, LMF1, KRABD3, PIGQ, TECPR1, PAK4, FHOD1, AKNA, ADGRL1, RGL2, SLC2A4RG, GPSM3, DGKZ, SH3GL1, MTA2, IDUA, BRICD5, ABCA2, SIPA1L3, USF2, LENG8, SORBS3, IRF2BP1, CCDC88B, CNOT3, MYBBP1A, WDTC1, TBC1D10C, HSPBP1, SH2B1, ANAPC2, SMYD5, SCRIB, DENND4B, LPCAT4, MLLT6, GLI4, PCNX3, ATG2A, STMN3, PRKACA, HAGHL, PPP1R13B, KLC2, TMEM175, SLC29A2, RAB11FIP3, CABIN1, POLM, ACAP3, TNFRSF25, SEPTIN1, RNF126, UBE2O, TBC1D10B, JADE2, ZAP70, EML3, PELP1, NPRL2, TUBGCP4, ZNF444, CMTR1, LCAT, FGD3, HDAC7, IZUMO4, NACC1, MAZ, FAM193B, RAVER1, SLC33A2, MYH7B, LIPE, TNK2, NPRL3, SARM1, GRK2, FBXL16, KDM2B, FIZ1, ARSA, AFF1, GRAMD1A, CLDN15, MINK1, ATF6B, NEURL4, SLC25A25, RXRB, GPR25, ATP13A1, DHPS, ZNF414, CBX6, PROSER3, MROH6, PACS1, FBXW4, DOT1L, PTOV1, ARHGAP45, TSC22D4, ZNF282, SZT2, ZMYM3, ZNF335, CTDNEP1, ZNF692, UBAP1L, PRKCSH, TLE5, MAP2K7, CLASRP, ADGRB2, NBEAL2, TCF20, DOK7, RABL6, CACNB1, DCAF15, MKNK2, SHISAL2A, TRAF2, FBXL14, AGAP2, LRWD1, ACBD4, H2AC20, PPP1R9B, LTB, LMBR1L, SEPTIN9, SYTL1, ZNF428, ATAD3B, PYCR2, HDAC5, PRPF40B, RASGRP2, ZNF76, TEPSIN, CARHSP1, EP400, YIF1A, FCHO1, SNAPC4, ZFTRAF1, TSC2, TOM1L2, TRIM11, ARMC5, WIZ, FMNL1, CDAN1, KLHL22, TUBGCP6, MED25, CBX7, TMC6, FBXO46, ATP2A3, FANCG, EDC4, ACD, PRRC2A, EME2, SLC26A11, CAPS, SGSM2, RDH13, LOC728392, TPGS1, ZNF133, MAMDC4, POLRMT, FZR1, CCDC78, CHERP, ATXN2L, RNF44, SCAF1, NELFB, BAHD1, ZNF276, POLG, PARP10, CTC1, C1orf159, MAP3K10, BRD4, PPP1R37, ZNF579, PCSK7, C12orf60, PCYT2, KAT2A, SYVN1, PURA, INTS1, FBRS, MARCHF9, KLHL17, DPH1, TRAPPC14, NAA80, ZNF598, SLA2, TBC1D17, PTPN23
Column: Table_6.xlsx-black-Unnamed_1
Caption: Click here for additional data file

Genes (233): H2AC20, BAHD1, ABCC1, ARSA, TUBGCP6, RDH13, MED25, RXRB, PPP1R13B, NEURL4, SLC25A23, CBX7, SORBS3, SZT2, LTB, ATP2A3, FGD3, ZNF282, MROH6, IKBKE, RABL6, NPIPB3, LIPE, PURA, SLC25A25, CACNB1, PRKCSH, TNFRSF25, LRWD1, DENND4B, FHOD1, TRAF2, POLRMT, FAM193B, SLC26A11, MINK1, FBRS, SBF1, MARCHF9, PTPN23, PRRC2A, CMTR1, IZUMO4, FCHO1, CABIN1, DGKZ, PTOV1, ZSWIM8, FBXL16, ADGRL1, TBC1D10B, ZNF579, DOT1L, KDM2B, AFF1, INO80E, ATF6B, GRK2, RAVER1, MYBBP1A, TRIM11, JMJD7-PLA2G4B, ZNF598, SF3A2, KLHL22, ACBD4, CTC1, PARP10, SNAPC4, SCRIB, TRAPPC14, FBXO46, TBC1D10C, HAGHL, ZNF76, PCYT2, BRD4, DNAAF5, JADE2, TSC22D4, FIZ1, PCNX3, PROSER3, RAB11FIP3, SARM1, ZNF335, TEPSIN, ARMC5, SYTL1, ATG2A, SYVN1, ZDHHC8, NELFB, EDC4, FZR1, TPGS1, C12orf60, DHPS, MKNK2, WIZ, SLC33A2, DPH1, ZNF428, ACAP3, NPRL3, SH3GL1, ZFTRAF1, CARHSP1, CCDC88B, SEPTIN1, DOK7, PCSK7, TNK2, UBAP1L, TLE5, KLC2, FBXW4, TMEM175, PPP1R9B, NAA80, SGSM2, STMN3, TOM1L2, EML3, SLA2, PIGQ, LPCAT4, MAMDC4, EME2, RELL2, PELP1, FBXL14, TMC6, ADGRB2, ZAP70, GPSM3, SPPL2B, CBX6, ZMYM3, RNF44, LIMD2, FANCG, MLLT6, LCAT, HDAC7, GLI4, EHMT2, PACS1, JMJD4, ABCA2, TCF20, DCAF15, HDAC5, HSPBP1, IRF2BP1, FMNL1, WDTC1, SCAF1, IDUA, AKNA, SEPTIN9, NBEAL2, USF2, SLC29A2, PHF12, ZNF444, ARHGAP45, POLM, CAPS, AGAP2, ACD, ZNF692, PAK4, PRPF40B, FASN, RGL2, LENG8, SMYD5, CHERP, UBE2O, CIC, SH2B1, KAT2A, GRAMD1A, ATXN2L, CCDC78, ATP13A1, RASGRP2, POLG, PPP1R37, MAP2K7, C1orf159, ZNF414, MAP3K10, PYCR2, MAZ, KLHL17, TBC1D17, MTA2, PRKACA, ELMO3, MYH7B, EP400, SLC2A4RG, TECPR1, SHISAL2A, SH3GLB2, LMBR1L, LMF1, ZNF133, INTS1, ANAPC2, RAD52, ZNF276, ATAD3B, CLDN15, BRICD5, YIF1A, MTA1, CDAN1, CNOT3, GPR25, NACC1, CLASRP, CTDNEP1, TAF1C, RNF126, KRABD3, TSC2, SIPA1L3, TUBGCP4, NPRL2, LOC728392
Column: Table_6.xlsx-black-Unnamed_2
Caption: Click here for additional data file

Genes (786): ZBTB2, DYRK3, TUBB4B, STARD4, ZNF280C, MAFK, CYLD, LDLR, MMP2, AVL9, KLF2, HSPA2, CFAP20, SEC24B, HACE1, RICTOR, ICOS, SERPINB9, ATAD2B, EML4, WDR47, RNMT, IL1A, ANKRD44, ERO1B, PTBP2, FCAR, PNMA1, POU3F1, SRSF3, SCML1, EPC2, IER5L, DXO, SMPD2, ZDBF2, COQ10B, ATG16L1, CEMIP2, RSRC2, EPB41L5, RALGAPA1, PTPN1, EPM2AIP1, ARRDC2, AP3M2, THAP2, SACK1D, ADARB1, SNX13, ZNF451, RND1, RC3H2, AKAP9, MBD5, BCL2L11, KDM3A, SARAF, CCNK, DCTN6, ACACA, BCAS2, TASL, PELI1, IBA57, IER5, FBXO33, ERCC6L2, SIDT1, RBM38, IDS, DCTN4, PHC3, SPRY1, PRXL2C, ETS2, AFG2A, ULBP2, ENC1, CLK1, ZNF622, CLOCK, RAB11FIP1, GPR18, CRY2, ARHGEF39, TM2D3, SLC2A1, CDK12, GPR183, CKS2, MAPK6, CYSLTR2, BCL2A1, EIF4A3, DNAJA1, HEATR5B, NR4A2, ATF4, PKN2, PRMT9, NUP88, VWA8, CYTIP, CEP95, TXNDC11, PAF1, SLC25A26, GPS2, TMEM131L, CCL20, OSR2, FOXO4, MEF2D, DNAJB5, ZZZ3, SERTAD2, EAF1, RELB, CD69, EGLN2, KLHL11, RILPL2, BTG1, NUFIP2, ANKRD28, SECISBP2, LRIG2, HNRNPL, USP46, ZNF14, SPAG9, DUSP10, CBLB, CFL2, ST6GALNAC6, NFKB1, YOD1, EIF5, TMEM67, SDC4, ZNF736, NINJ1, NCOA3, CTNNB1, MED19, CMC2, RASA1, PDE8A, CCL3L3, PTPRE, SP3, NFKBIB, PARD6A, ISCA1, EP300, TENT4A, ATXN7, ARMCX3, HMGCS1, PERP, FEN1, ZNF805, SLC7A5, FHIP2A, GLA, LONRF1, BRWD3, DHCR7, YES1, SF1, GPR35, WHRN, CLDND1, CHORDC1, HSP90AB1, HBEGF, CLP1, ARG2, RTTN, RNF19A, ABL2, SENP2, P2RY10, MAP3K4, SUPV3L1, USP36, NR4A3, PTS, NFKBIZ, ZNF570, MATR3, EGR4, RASA2, USP37, SLA, POLR1F, SLC38A2, RNF103, ZC3HAV1, HAS1, WDR44, SNAPC1, GCC1, TOB1, ZRANB1, RYBP, IRF4, NKX3-1, DEPDC5, ITPRIP, VCPKMT, ARL4D, USP3, NET1, SPATA13, KCTD9, PABIR3, DDX21, ZKSCAN8, MGAT4A, FAM222A, RBM4, CASS4, NUDT15, HSPH1, SOCS4, IRGQ, MAFG, BTG2, TGIF1, ELK4, KDM6B, RASL10A, IRF2BP2, SNIP1, NFKBID, CWC25, USP42, MASTL, EMP1, SIAH1, HIVEP1, BABAM2, PLK2, ZPR1, TRAF1, NRARP, PNPLA8, ZNF10, FEM1C, CCSER2, CD83, GABARAPL1, CNOT6L, SPDYA, CTH, SFPQ, DUSP5, CXCR4, GPCPD1, SLC12A2, BTG3, ZNF800, ATF3, EIF1AD, NSMCE3, CIMAP1C, PALS1, PER2, NR4A1, CCDC157, NAB1, TTC19, H2AX, PI4K2A, MBNL2, BRMS1L, TMEM52B, CTPS1, SLC39A10, SUCO, THAP9, SNN, CDK17, OLR1, ZFP36L2, RGS16, ID3, SPATA2, GADD45B, MIS12, STRAP, DNAJB1, ZNF597, RABGEF1, MYLIP, UVRAG, ZBTB1, PDE4B, LRCH1, ERF, TAF13, BCLAF1, GNL3, ALDH1A2, DMTF1, RSF1, CHD2, BCL6, JUND, CENPC, CD55, ZC3H12A, SOCS3, JMJD1C, IP6K2, RBKS, LITAF, UBB, ZNF432, THBD, KLHL28, PPIF, CCNL1, ANKRD9, IFRD1, DNAJC25, ZBTB21, HES1, ICAM1, BIRC3, SDE2, RUNX2, EREG, NGRN, ZBTB20, SNAI1, SYS1, INSIG1, PPP1R15B, SLC39A8, TNF, ZBTB43, MARCHF6, ZNF460, ATXN1L, DNAJC18, RNF139, RC3H1, RBM7, PPP1R15A, MED21, OTUD3, IFFO2, SERPINE1, MED30, CCNT1, MIDN, RBM39, GPRC5A, CCDC184, TENT4B, EZR, OR2B11, TAGAP, TUBB2A, HAPSTR1, CCNH, GINS4, UBE2S, ARID5B, WDR43, RLF, SRSF6, WDR74, CKAP2, MOAP1, MTX3, PCF11, KBTBD8, ANAPC1, TNFAIP3, EHBP1, USPL1, PIGA, SEC61A2, IL10, NR1H2, STMN1, KAT6B, ZNF394, RRP12, PTGS2, MEX3C, TP53BP2, MED13, PIK3CA, ETF1, CYCS, HERPUD1, PRDM2, HCAR2, JMJD6, DDIT4, KANSL2, ADM, AP4B1, RNF38, FAM91A1, SLC20A1, TSC1, KLF3, CTLA4, ZNF26, PGM2L1, MEPCE, RASGEF1B, TMEM39A, AREG, PPP1R16B, TRMT6, PLAUR, POLR1C, PIK3R1, SLC5A6, HOMER1, ZNF44, NEDD9, TNFAIP6, CSKMT, KLF9, UGT8, ADAT2, PNN, IFI30, MAP4K3, ETV3, AP1G1, RELCH, TAF5L, G3BP2, ATOSA, NLRP3, LOC128125822, CCDC93, BNIP1, ALS2, SIRT1, CHMP1B, DUSP2, DENND1B, ZNF184, SPATA2L, KLHL24, RLIM, IKZF5, AMD1, ATG101, MPZL3, SLC25A4, CCL4, LONRF3, SGMS1, ODC1, SPAG5, R3HCC1L, SYAP1, IL23A, HBP1, PHF10, RBM14-RBM4, RBMXL1, KPNA2, ECD, SERTAD1, PCBP2, CDKN2AIP, NEMP1, SLC35E4, KPNA5, TMX4, MAFF, STARD5, PNP, DDX24, LYPD3, DDX6, KBTBD2, PNO1, AHCTF1, PRR7, DENND4A, NAF1, CNST, VEGFA, YTHDF3, TRIM39, SMURF1, MYADM, NR1D2, SEMA6B, GJB2, TENT5C, PFKFB3, TCP11L2, PER1, ERRFI1, DDX3X, DCP1A, TOB2, VASN, BAMBI, SLC25A33, TOPORS, ARK2N, ZBTB10, FNIP1, SKIL, ZC3H12D, ARRDC3, KDM2A, ALG13, TP53INP2, MLF1, LMNA, CXCL2, RGCC, CHD1, HAUS6, MARCKSL1, ARHGAP12, CCL4L2, BRAF, JOSD1, DNAJB9, EGR3, CRIP1, GOLGB1, METRNL, LRRC32, BCL3, NFYA, NFKBIE, REL, TUFT1, ZNF326, PPIL4, SLC4A7, PMAIP1, NEU1, PTGER4, PRDM1, PNRC2, PDE12, EDEM1, KLHL20, VPS37B, ELL2, RNF11, RALGAPB, ELF2, FUT8, GADD45A, TRAF4, NOLC1, OSER1, RSRP1, ZNF571, TICAM1, CDK1, MCL1, GPATCH2, SRA1, RORA, DDX47, TREM1, C3orf52, GPR132, TAPT1, FCHSD2, YPEL5, GOLGA4, IDI1, TMEM243, CPEB2, SIAH2, HSPA9, GADD45G, ZNF831, ANKRD37, CFAP210, ZNF267, PDE4D, GMNN, SESN2, STK17B, LIPN, HSPA13, BBX, DCUN1D3, FOSL2, FAM177A1, HIPK1, DCUN1D2, FBXO32, CLASP1, TNKS, RRAD, SOCS1, ACSM3, SRSF2, HDC, YTHDC1, CXCL3, AMMECR1, RIPK2, MAT2A, ZNF23, UBXN7, COX20, RCL1, ZNF644, SELENOK, SAMD8, TAGLN2, NCKAP1, THBS1, NDEL1, ZNF791, CSGALNACT2, MAP3K8, PCNX1, AVPI1, GNL1, IL6, F3, MXD1, GRPEL1, ARC, SMAD7, LAMB3, SLC71A1, NAP1L5, TSC22D3, RYK, CCRL2, PHLDB3, ARL5B, IRF1, DSTYK, ARIH1, SELENOI, DDHD1, SLC25A36, FAM53C, PAQR3, LOC102724428, RRAS2, WNT1, MAP1LC3A, PLK3, KIF18A, GOLGA8A, TIMP1, KLF5, ZBTB5, SLC25A38, PIM3, WDR75, SBDS, ABHD5, SLC16A7, CSRNP1, BMAL1, EIF2AK3, FOSB, TNFSF9, RBMX, SAMSN1, IL1B, GPR84, HCAR3, TAF1D, C1orf52, ZNF350, MAD2L1BP, ZNF700, ZNF124, OSM, CBX4, KLF10, NXT1, STX11, OTUD1, CCDC9, RGS1, ZNF891, SLC35D1, NOP53, PLAU, ATP8A1, ATP13A3, SLC2A3, TSPYL2, NASP, GZF1, IFT57, BCL7B, PTX3, AZIN1, ZNF165, RANBP2, HSPA1B, PHLDA1, BTBD9, ADNP2, CCDC174, IL1RN, CSNK1G1, HSF5, GAN, GNA13, NECAP1, CASP9, MSANTD7, FOSL1, SLC19A2, TRMO, INTS6, DDIT3, YBX3, UBE2B, PRKCQ, COQ10A, PLEKHG1, ZNF473, NUP153, ATP2B1, KAT7, OGT, DUSP8, RHBDD2, CENATAC, FILIP1L, MFSD6, PAG1, GEM, PNRC1, TUBA4A, EOLA2, DUSP4, WDR33, COXFA4L3, WTAP, RPLP0, SPTY2D1, HEXIM1, JMY, G0S2, MAP1A, PPM1A, TASOR2, TFRC, LNX2, AKIRIN2, DDX20, TIPARP, ASTE1, GTPBP1, KLHL15, IVNS1ABP, CDKN1A, MAP3K2, NAMPT, UAP1, ATP1A1, VAMP1, PLCXD2, TAMALIN, BHLHE40, SERPINB2, APPL2, FARP2, HIF1A, ZMAT1
Column: Table_6.xlsx-blue-Unnamed_1
Caption: Click here for additional data file

Genes (787): GADD45G, LDLR, IL10, ZPR1, ADAT2, RALGAPA1, PTGER4, MGAT4A, EPM2AIP1, ATOSA, UAP1, AKAP9, IL1A, PHF10, FBXO33, SPAG5, RSRC2, RASL10A, SNN, CFL2, RASGEF1B, TMEM131L, TFRC, F3, DUSP4, GLA, ZNF473, ARC, KBTBD2, RNMT, BTG2, PTPRE, USP37, THBD, EGR4, TP53INP2, HACE1, SLC39A8, ELL2, RC3H2, CKS2, HMGCS1, CEMIP2, TMEM243, PPP1R16B, PRDM2, MAP1A, REL, RLF, AP1G1, GOLGA8A, TGIF1, MARCHF6, TNFSF9, ZC3H12A, UVRAG, PNRC1, CTH, SRSF6, HSPH1, ZNF432, RND1, CHORDC1, GNA13, CD55, PPM1A, GOLGB1, CCL20, PNP, TUBB2A, SMPD2, CMC2, FOSL2, TAGAP, HCAR3, MED13, INSIG1, FAM53C, SIDT1, ZNF451, THAP9, ZNF800, SARAF, CRY2, HSPA1B, RC3H1, ADM, SACK1D, RBM39, SIAH2, CXCL3, BBX, GPR84, BCLAF1, YTHDC1, CENPC, SMAD7, KLF10, ZNF26, PRR7, DNAJB9, MAP3K8, TAPT1, NXT1, PPIF, ATF4, DENND1B, EAF1, KLF3, NAF1, NECAP1, IL23A, NEDD9, CASS4, NOLC1, PCNX1, GPRC5A, DDIT3, TSC1, RBKS, OTUD3, VASN, NOP53, PALS1, CENATAC, JUND, CCL4L2, NET1, ICAM1, PLCXD2, DNAJB5, NFYA, CCDC93, LRRC32, ERRFI1, TOPORS, NGRN, ODC1, ZKSCAN8, TAGLN2, SPTY2D1, ZNF326, RCL1, MASTL, GOLGA4, KLF5, STRAP, BNIP1, SKIL, SERPINB2, LRCH1, MIDN, PLK3, WDR47, FCHSD2, ATG16L1, PPP1R15B, DDX3X, ID3, CD83, EIF1AD, IFT57, CFAP210, ELK4, ETF1, USP46, PRDM1, MAD2L1BP, RELCH, SYAP1, PTBP2, PGM2L1, UBE2S, RNF103, ATF3, CLDND1, ANKRD44, R3HCC1L, AVPI1, DMTF1, PNN, SMURF1, ZBTB2, GABARAPL1, CYCS, MFSD6, MAP3K2, MIS12, SNIP1, DDX21, UBB, YPEL5, ECD, DDHD1, YES1, RASA2, SLC25A4, CLP1, PIM3, ZFP36L2, ZNF791, RBM14-RBM4, NRARP, BHLHE40, ATAD2B, EP300, JMJD1C, PERP, GPR35, TUFT1, GTPBP1, MTX3, GRPEL1, ZBTB1, CCNL1, RRP12, NUP88, KIF18A, PIK3R1, ZNF891, GCC1, TIPARP, ZC3HAV1, KDM3A, KAT6B, ZZZ3, OR2B11, MXD1, DUSP5, JOSD1, DNAJB1, PLAU, PNPLA8, LITAF, HBEGF, DUSP10, SLC2A3, SESN2, BTG3, PTS, MAP1LC3A, THBS1, ALG13, NDEL1, EOLA2, GJB2, CCRL2, DYRK3, OSM, ATP8A1, YTHDF3, BCL6, RYK, CCDC184, TMEM52B, USP3, EREG, FOSL1, SIRT1, CTLA4, SERPINE1, RNF11, CLASP1, GPS2, NR4A2, POU3F1, YBX3, HAUS6, ARRDC2, KAT7, TRMO, CIMAP1C, ZNF124, MPZL3, ELF2, BMAL1, DNAJA1, GPR132, TSC22D3, IFI30, IRF2BP2, TRIM39, TXNDC11, NFKBIB, PHC3, ERCC6L2, ACACA, ZNF831, ZMAT1, PHLDB3, ETS2, FOXO4, NFKBIE, SOD2, LAMB3, ZNF570, DDX24, LYPD3, SRA1, ZNF280C, FHIP2A, GMNN, SUCO, ZBTB43, KCTD9, PNO1, CDKN1A, ZBTB21, PDE4D, BRMS1L, POLR1F, NR4A3, ZNF622, MCL1, LMNA, COX20, SENP2, HES1, CHD2, BCL3, IL6, TTC19, MAFG, TAF1D, CCNH, EIF4A3, PAQR3, PLEKHG1, NEMP1, DDX47, DHCR7, TIMP1, IL1B, NAMPT, HEXIM1, STARD4, SPAG9, SERPINB9, NLRP3, SAMSN1, GADD45A, NSMCE3, ADARB1, PKN2, CASP9, PRKCQ, DUSP8, ZNF571, RGS16, EHBP1, ST6GALNAC6, ATP1A1, PMAIP1, HERPUD1, UBE2B, COQ10A, USP36, DCTN6, SNAI1, AFG2A, SPDYA, CBLB, PDE12, PDE8A, PCBP2, ANKRD28, C1orf52, SAMD8, RASA1, ATXN1L, STARD5, HSF5, MED21, IRF1, PHLDA1, PNRC2, H2AX, FAM91A1, NUFIP2, BCL7B, PTPN1, RSF1, LNX2, AP3M2, HSPA2, OSR2, INTS6, RGCC, WTAP, SLC5A6, SFPQ, CYTIP, RUNX2, AMD1, IRGQ, NFKB1, TENT5C, AVL9, DSTYK, HDC, GAN, MLF1, SP3, PDE4B, STK17B, COQ10B, ALDH1A2, UGT8, NFKBIZ, CLK1, CD69, FILIP1L, TNKS, MAT2A, THAP2, SLC35D1, HCAR2, CCL3L1, NASP, FAM177A1, DCUN1D2, RYBP, TOB1, GPATCH2, SCML1, IER5, DDX6, RIPK2, KLF2, SDC4, COXFA4L3, FAM222A, BIRC3, ABL2, IBA57, SF1, CCDC157, TUBA4A, RAB11FIP1, ASTE1, AP4B1, CDK1, CSKMT, RRAS2, PCF11, EPC2, TRMT6, IDI1, PRXL2C, ARG2, CSGALNACT2, GNL3, NCOA3, ETV3, SLC38A2, ARHGEF39, HAS1, ZNF644, CCDC9, SLC25A33, TMX4, KLHL20, ZC3H12D, CTPS1, SPRY1, ABHD5, FNIP1, IFRD1, ZNF14, FCAR, RALGAPB, IL1RN, SLC39A10, STMN1, KLHL24, CYLD, MED19, ARK2N, DUSP2, HAPSTR1, USPL1, LIPN, SNX13, HSP90AB1, NR1D2, DXO, EGR3, RELB, AKIRIN2, METRNL, GNL1, TENT4A, TNF, CTNNB1, FEN1, ZNF736, RICTOR, EIF5, PI4K2A, NAB1, MAPK6, SLC20A1, CDK17, HOMER1, EGLN2, RPLP0, CCDC174, PPIL4, NR4A1, CEP95, RRAD, NCKAP1, EML4, BRWD3, KLHL15, ZBTB5, RABGEF1, MYLIP, IRF4, USP42, WHRN, ADNP2, MAP4K3, SDE2, SLC25A36, TASL, PFKFB3, SEC24B, SELENOK, CDKN2AIP, UBXN7, ICOS, ARHGAP12, VEGFA, AZIN1, RNF38, GPR183, CDK12, ARRDC3, MATR3, CKAP2, RHBDD2, PABIR3, MYADM, PNMA1, SOCS4, DNAJC25, IVNS1ABP, MBD5, SOCS3, RBM4, KLHL28, ARIH1, SYS1, MED30, G3BP2, ARID5B, IFFO2, CCNK, HSPA13, ANAPC1, CNOT6L, CPEB2, TAMALIN, GEM, IKZF5, PTX3, ANKRD9, YOD1, KDM2A, BABAM2, RLIM, ZNF23, TSPYL2, ATP2B1, PLAUR, DNAJC18, CBX4, DDX20, MEX3C, SLC35E4, C3orf52, SLC7A5, SPATA2, ALS2, ACSM3, ZDBF2, ATP13A3, CFAP20, RNF19A, TRAF1, ZNF597, ZNF267, LRIG2, JMY, ITPRIP, ASB3, ULBP2, TM2D3, RTTN, CCNT1, OTUD1, TMEM67, BCL2L11, SEC61A2, ZNF184, TICAM1, CXCR4, ANKRD37, SLC16A7, PLK2, KPNA5, NKX3-1, SOCS1, ENC1, TENT4B, ZNF700, TREM1, ERO1B, HIF1A, SLC25A38, SGMS1, SPATA2L, SRSF3, MBNL2, TMEM39A, PTP4A1, CCSER2, IDS, WDR75, ISCA1, IP6K2, VPS37B, ATXN7, RORA, WDR33, RBMXL1, AHCTF1, TAF13, ZBTB20, CNST, CHMP1B, KLHL11, DCP1A, RNF139, PIGA, CHD1, HIVEP1, G0S2, PELI1, MAP3K4, MEF2D, TNFAIP6, SLC12A2, ZNF394, SBDS, ZRANB1, RILPL2, RBM7, ZNF44, IER5L, CLOCK, FOSB, SUPV3L1, NFKBID, KDM6B, WDR74, RANBP2, TP53BP2, ATG101, SLA, RBMX, RSRP1, NUDT15, ZNF350, SPATA13, AREG, RGS1, BAMBI, PARD6A, EIF2AK3, SERTAD1, ZNF460, ZNF805, SLC4A7, MEPCE, BTG1, TOB2, ARL4D, PIK3CA, GZF1, APPL2, NUP153, STX11, CSRNP1, POLR1C, SRSF2, EPB41L5, PRMT9, WDR43, JMJD6, TAF5L, WDR44, FUT8, HIPK1, WNT1, SELENOI, KANSL2, TCP11L2, GPR18, KPNA2, VAMP1, TUBB4B, PAG1, PER1, SLC2A1, FEM1C, NAP1L5, TRAF4, MAFF, SLC19A2, AMMECR1, ARMCX3, TNFAIP3, FARP2, PTGS2, GPCPD1, ARL5B, HEATR5B, VCPKMT, NEU1, SNAPC1, HNRNPL, DEPDC5, SLC71A1, FBXO32, GADD45B, ZNF10, DENND4A, BCAS2, CRIP1, SERTAD2, CCL4, OGT, SECISBP2, HBP1, BTBD9, ZNF165, TASOR2, CSNK1G1, OLR1, HSPA9, PAF1, MARCKSL1, CWC25, SEMA6B, HSPA14, EMP1, OSER1, LONRF1, RBM38, P2RY10, MAFK, ERF, DCTN4, NR1H2, CYSLTR2, EDEM1, PPP1R15A, CXCL2, PER2, KLF9, LONRF3, ZBTB10, VWA8, MMP2, MOAP1, EZR, DCUN1D3, DDIT4, NINJ1, BCL2A1, SIAH1, KBTBD8, SLC25A26, BRAF, GINS4
Column: Table_6.xlsx-blue-Unnamed_2
Caption: Click here for additional data file

Genes (364): PARP4, PSMA4, RCAN1, PPP4R1, NDUFB6, TMEM258, NDUFB3, CETN2, PCMT1, STK3, NDUFB5, MGST2, JKAMP, MIS18BP1, MRPL44, TM9SF2, UBL5, UBE2V2, REEP5, SRI, VCF2, ZNF106, ZBED11, HTATIP2, PRR13, TFEC, AP1S2, INIP, FIG4, COMMD6, DYNC1I2, NRP2, TUBB, DEK, IQGAP1, SMC3, NDUFC2, SNRPD1, MRPL13, PTTG1IP, UBE2D1, HAUS1, CCDC90B, FEM1B, LZIC, EIF2AK1, RAB27A, ATP5MJ, LY96, UEVLD, DYNC1LI1, UTP23, CREBL2, PTPN12, USO1, VAMP5, NDUFB1, SMIM30, HPF1, COMMD8, DECR1, ZCRB1, DPY30, CLTA, TXN, TMEM33, ST8SIA4, PRDX3, IFT52, VTA1, PTEN, SKAP2, HIKESHI, AP3S1, CIAO2A, RPS27L, SLC66A3, N4BP2L1, ERP44, RBBP4, PFDN4, RHOA, SELENOT, BROX, SLBP, SAMHD1, PCYOX1, TMCO1, DCPH1, SUMO1, COMMD3, PSMC2, RABGGTB, CD58, SEC11C, PSMD1, ERLEC1, COA6, SCARB2, RAB4A, JPT1, C2orf76, SUCLG1, NFU1, LLPH, APOL4, RAN, TMEM50A, RHOT1, SLC25A24, PHKB, NARS1, ATP5PD, PANK2, NDUFA12, UBXN2B, WSB1, NRDC, TLR7, SNRPE, CYRIB, GLRX5, HIGD1A, C1GALT1C1, CASP4, MMADHC, BTF3L4, TOR1AIP1, SNX3, ATP5PF, XRN2, TMSB10, HADHB, KRCC1, PIP4P2, ANAPC13, PDCD5, ECHDC1, MOSPD1, CISD1, CNIH4, DIAPH2, CSTB, ATP6V0E1, CBX3, UCHL3, RAB10, MCTS1, SNX10, TSLIG1, RBX1, RALB, MBD2, CHCHD1, MLKL, TLR1, SLC35A1, UBE2L3, MTPN, SRP9, IFI16, MORC3, ZNF438, WDR11, SNRPB2, GTF2H1, DERA, CYSLTR1, MYL12B, CMAS, THOC7, HNMT, EXOSC9, COXFA4, ATP5F1C, CD53, HACD2, IER3IP1, LAMP2, RPE, CHMP5, GTF2H5, COX6C, KCTD18, ARPC3, PTGES3, GLRX, CTSS, TIMM9, RNF7, IL10RB, TIMM23, MRPL22, MRPL33, NDUFA1, RAB11A, DUSP12, CANX, ZCCHC9, SS18L2, SRP19, VAMP3, FAM111A, EIF2S2, PSMG2, VAMP7, TNFSF13B, GYG1, MRPS6, ATP5MK, CDC50A, ATP6AP2, ANO6, TRIAP1, TATDN3, PGM2, TAF12, NDUFAB1, TSNAX, C18orf21, PPID, SDHAF3, SMIM15, HPRT1, SQOR, SSR3, TUT7, TPRKB, COX7C, PSMA6, CSTA, ZMPSTE24, GOLM1, C5orf15, SF3B6, HACD4, GTF3C6, MKRN1, PDIA3, FKBP3, VPS29, TMEM167A, DHRS7, UBL3, LSM1, CPSF3, TMX1, SPCS2, TMSB4X, PPP2R3C, CCT8, GTF2A2, NT5C2, GDE1, PSMD14, MYCBP, ATP5F1E, TPMT, NUB1, PSMA3, SNRNP27, ARPC5, ERI1, ARPC1A, PRDX1, NBDY, ABITRAM, RCBTB2, LPGAT1, DAPP1, TMEM14B, SLC25A40, OSTC, ABRACL, CASP1, COX7A2, SUMO2, SSBP1, CPSF2, SSR1, GCNT2, ACTR2, VAMP4, SKIC8, SEC61G, ACSL4, ANXA4, SLC44A1, RB1, PSTPIP2, TGOLN2, ATP5PB, UQCRQ, FRG1, PRDX4, NAA20, WASHC3, IDH1, DSC2, GSTO1, GLO1, PSME1, SPCS1, CENPQ, XRCC4, COX5A, EIF2S1, TNFSF10, SDHD, NMI, CD86, ARHGEF6, CPNE3, PDCD10, HSBP1, PXK, FGL2, MOB1A, HDIP1, BPNT1, MYL12A, SCP2, PHF11, TMED2, ARL3, WDR41, NDUFS6, FLVCR2, TXNL1, GDI2, PSMB2, ATP5MG, SMIM14, NSL1, SSB, OST4, EMC7, RNFT1, NSF, TBCA, ETFA, CARD16, OSTM1, TMEM70, LAP3, CTBS, TMEM256, B2M, ARFIP1, ATP5PO, JAK2, UBLCP1, VNN2, GBP2, LAMTOR5, PSME2, SCYL2, MCMBP, GON7, EVI2B, SNX6, CDC42EP3, SEC23IP, FH
Column: Table_6.xlsx-brown-Unnamed_1; Table_6.xlsx-brown-Unnamed_2
Caption: Click here for additional data file

Genes (44): USP20, EVL, URGCP, CCAR2, SLC25A45, FBF1, NFRKB, PFAS, CEP72, TMEM204, PATZ1, CHTF18, GCN1, CEP131, RRP8, MTOR, ZNF500, PIK3CD, LTBP3, ITFG2, TMC8, DNASE1, PHRF1, SFI1, APBB1, SUSD3, EEIG1, CAD, ZNF337, ISYNA1, NUP210, HAUS5, TENM1, OBSCN, CD7, ZNF142, ZNF74, SLC27A5, ZNF783, CARMIL2, ESPN, POGZ, ZBTB4, B4GALNT3
Column: Table_6.xlsx-darkred-Unnamed_1
Caption: Click here for additional data file

Genes (45): MTOR, CD7, B4GALNT3, APBB1, EEIG1, POGZ, PIK3CD, CCAR2, PHRF1, SLC27A5, SUSD3, URGCP, CARMIL2, PFAS, ESPN, ZNF783, NUP210, NFRKB, USP20, PATZ1, GCN1, FBF1, RRP8, ZBTB4, SLC25A45, ZNF500, CHTF18, SFI1, EVL, CEP72, TMEM204, ZNF142, ITFG2, HAUS5, IGL, TMC8, DNASE1, LTBP3, CEP131, ZNF74, ZNF337, CAD, TENM1, ISYNA1, OBSCN
Column: Table_6.xlsx-darkred-Unnamed_2
Caption: Click here for additional data file

Genes (126): CYB561D1, DENND2D, LAT, ZIK1, ZNF561, METTL18, PABIR1, GIMAP5, CTDSP2, FSAF1, FAM50B, TRIM32, YAE1, SART3, GIMAP7, ZKSCAN4, UMPS, ZNF470, ZNF786, ZNF620, SERPINH1, RABL2A, ZNF526, ZNF234, ZNF740, DNAJC16, CASP2, CSTF1, MTO1, DMAC1, LPAR5, ZNF530, MORC2, ZNF28, ZNF780B, TMEM177, CCNF, ZNF501, RSBN1L, BOD1, THAP3, ZNF835, ZNF543, ZNF260, ZNF445, DYRK2, AGGF1, HINFP, ZNF75A, PYGO2, MOCS3, WDR53, ARRDC5, RIOX1, NIF3L1, MTRFR, PHF23, PGBD2, RTP4, CBLL1, KCTD11, ZNF691, ZNF230, GIN1, ZNF671, POLH, WDCP, ZNF623, ZNF583, ZNF613, ELAC1, ZNF2, PAQR8, ZNF696, ZNF211, PXMP4, GOLPH3L, TMEM229B, CMTR2, CHMP7, ZNF816, GIMAP8, RMI1, FANCF, KCTD6, ZNF568, RNASEL, GEMIN5, ZNF766, ZNF45, BRD8, CYP3A5, ZNF416, MRFAP1L1, ZNF550, ZBTB42, TTC9C, SCYL3, TRIM35, BCDIN3D, GPATCH1, PARS2, AARS2, MIEF2, ZNF226, TTI2, ZNF420, PPP1R3E, NAPEPLD, MRM1, ZNF764, TMEM79, ZNF30, CCDC127, FADD, NCOA5, LZTS2, GTF2E1, MYC, MTG2, GIMAP2, OLFM2, CCDC142, ZNF616, ZBTB9, IL16
Column: Table_6.xlsx-greenyellow-Unnamed_1; Table_6.xlsx-greenyellow-Unnamed_2
Caption: Click here for additional data file

Genes (65): CD24, BCAS4, ABCB4, ATN1, NIBAN3, MICAL3, CD19, HLA-DOB, TCL1A, PLPP5, SYBU, CELSR1, CDCA7L, PKIG, PAX5, CD79B, MARCHF3, GGA2, TCF3, SPIB, CPNE5, IGLL5, PNOC, FCMR, ZNF860, RALGPS2, CD79A, HS3ST1, TNFRSF13B, VPREB3, DYNC2I2, STRBP, TNFRSF13C, BICD1, STAP1, MAP3K9, POU2AF1, BLK, SWAP70, TCF4, OSBPL10, BLNK, E2F5, CCDC106, SLC25A28, TTC9, BEND5, TIMELESS, LARGE2, KHDRBS2, CNR2, BTLA, BEND4, CD200, KCNH2, NFATC1, CD22, FCRLA, FCER2, AFF3, WNT16, SAV1, CLEC17A, SLC9A7, PAWR
Column: Table_6.xlsx-grey60-Unnamed_1; Table_6.xlsx-grey60-Unnamed_2
Caption: Click here for additional data file

Genes (59): RAPGEF2, CPEB4, KYNU, TIMM17A, ACSL1, PURB, SLC6A6, LAPTM5, ARL4A, TFDP1, RBM3, SLC22A4, RGS2, LDLRAD4, CD300E, FFAR2, FABP5, INO80C, IRF8, SERPINB8, ADIPOR1, YBX1, GPR137B, AGFG1, MTHFD2, SRGN, ID1, B3GNT5, HLA-DRA, TRIB1, RPS9, OAT, KDM7A, SDC2, RAB20, DRC12, PRNP, WDFY3, AHR, IRAK3, NFIL3, USP32, GLUL, LANCL2, SLC25A3, TUBA1B, IL1RAP, SESTD1, TMEM170B, SGK1, MAPRE1, SLC25A5, NANS, RBBP8, HSPA5, ATP2A2, PLEK, VIM, ARF4
Column: Table_6.xlsx-lightgreen-Unnamed_1; Table_6.xlsx-lightgreen-Unnamed_2
Caption: Click here for additional data file

Genes (54): GZMA, CEP78, OSBPL5, NKG7, MBP, PRF1, SEPTIN4, RASSF1, TBKBP1, CST7, POFUT4, ADGRG5, MATK, CTSW, STOM, MARK4, PYHIN1, B3GAT1, NME8, FGFBP2, EFHD2, PDE4A, PTGDR, TPST2, LLGL2, TBX21, PRSS23, ERBB2, PDZD4, APOBEC3G, CTBP2, NCAM1, ADRB2, S1PR5, PRR5L, GZMB, LGR6, APMAP, CERCAM, HOPX, PLEKHG3, GK5, KLRD1, CHST12, C1orf21, ADGRG1, KIR2DL1, PODN, YPEL1, FCRLB, C1RL, SLC1A7, SCD5, PAM
Column: Table_6.xlsx-lightyellow-Unnamed_1; Table_6.xlsx-lightyellow-Unnamed_2
Caption: Click here for additional data file

Genes (55): MYO6, KIF21A, PTMS, FCRL6, ITGB1, RGS9, HERPUD2, STYK1, KIF19, ZNF683, PADI6, C12orf75, ZBTB38, GDPD1, SGCE, ERG28, LAG3, NEIL3, GZMH, EPHX4, MYO3B, GLB1L3, PFKP, CD70, C19orf12, CCL5, SLAMF6, SLFN12L, SH3BP5, TPRG1, RCAN2, ARHGAP11A, SYNE2, OASL, MANEAL, KIF2C, PLEKHA5, DNAJC1, PATL2, RASGEF1A, ARPC5L, PCBP4, PPP2R2B, GLB1L2, DLG3, GFI1, CD8A, MSC, CDC14B, TTC16, CDKN2A, RAB11FIP5, ATL1, F2R, KLRG1
Column: Table_6.xlsx-midnighblue-Unnamed_1; Table_6.xlsx-midnighblue-Unnamed_2
Caption: Click here for additional data file

Genes (237): RPL34, SF3B1, CCDC186, MALT1, DNAJC2, YWHAZ, POGLUT3, CEP120, H2AZ2, FZD3, TMEM64, NSA2, GNAS, RCN2, ODF2L, CALM1, SMYD3, NUCLEOLIN, RPL30, NDUFAF5, RPA3, MAGOH, RPL39, MPC2, UBE2J1, GCFC2, NOP58, FAM107B, THUMPD1, SRSF7, RNASEH2B, BUD31, CEP290, DDX5, RPL35A, NAE1, VPS13C, CD59, PTPRC, CASD1, THEMIS, RAP2C, TMEM135, CCDC59, HSPD1, ETFRF1, ANXA1, MZT1, FAM162A, MBIP, RPS27, CEP126, PPIA, DDX18, ZMYND11, STIM2, KATNA1, USP7, HINT1, HSPE1, ERVK3-1, MRPL32, EIF1B, USP12, ATAD2, SRSF5, RPL23A, MFN1, DDHD2, ZCCHC2, RSL24D1, KIF20B, CAMK2D, OXCT1, ARL6IP1, C2orf69, MTHFD2L, RPL22L1, GCH1, VPS13A, UGCG, CTDSPL2, RPL9, HECA, ZNF654, RPL14, FDX1, SUCLG2, EEF1A1, PCGF5, EIF1, DBF4, RPS12, EEF1B2, SMC4, MIER1, BTAF1, RPS6, H2AZ1, RPS27A, HSP90AA1, POLR2K, PIAS2, GPBP1, NPM1, KATNBL1, RNF19B, TAF1B, RPL23, BEX5, PDCD4, LARP1B, EIF4B, RPS20, HMGN1, RPGR, GFPT1, HUS1, PPP3CC, FASTKD5, RPL21, CLEC2B, ZNF639, ERBIN, SSX2IP, SOS1, DNAJB11, RNF138, VRK1, ANAPC4, VEZT, UHMK1, HNRNPDL, SUB1, MYEF2, DNTTIP2, ISOC1, BORCS7, BZW1, NR2C1, DNAJC15, CEBPZ, ING3, EZH2, TPT1, PPP1R2, DORIP1, WDR76, CHCHD2, ZUP1, WDR26, SLC25A16, YRDC, CCDC14, ISCU, SAMTOR, TWF1, YWHAQ, RPS29, TMEM14A, ACBD5, CCDC102B, EDRF1, FRS2, ATAD1, PPP2CA, KRR1, RPS24, HNRNPA1, GXYLT1, BLTP1, TRMT10C, ARHGAP5, IFNG, CSNK1G3, RPL41, RPL31, RPL37, KIR2DS4, DYNLT3, EED, RPL35, PPTC7, MAD2L1, FANCL, CREBRF, RPL7, SNRPA1, TAF9B, SOX6, ELOC, LDHA, CNOT1, GAR1, LY75, CNTRL, RPL5, RPS15A, EIF4A2, RPS3A, H3-3B, ARID4B, RPL26, RPL27, USP16, UBA6, HELB, RPS25, PHF3, MSANTD3, RPS7, GSPT1, NTAQ1, TOMM20, TZMP1, HDX, RRM1, RPL37A, SLAIN1, RPS21, FAM76B, RASGRP1, HAUS3, B3GNT2, BCL10, PTTG1, CCDC91, RPL24, RPL27A, DIPK1A, LRRFIP2, ZDHHC2, RFC1, LRRC8C, ARAP2, DCAF16, ANKRD12
Column: Table_6.xlsx-pink-Unnamed_1; Table_6.xlsx-pink-Unnamed_2
Caption: Click here for additional data file

Paper: PMC8714803 (part 1 of 3)
